Paper: PMC7096434
Source: Rummagene, which extracts columns of genes from supplementary tables. Genes are given as human symbols even where the study used another organism, and not in the table's order.

Column: 41598_2020_62258_MOESM3_ESM.xlsx-Cellular_component-Unnamed_5
Caption: With Génie, we obtained 87**2**  upplementary Dataset 2
Genes (25): AKR1A1, AKR1C3, AR, GOLPH3, GUCY2C, HSPA1B, HSPA1L, IRS1, IRS2, MTHFD1, MTHFD2, MTHFR, MTR, MTRR, NOS1, NOS2, NOS3, PDCD4, PIK3CA, RRM2, SOCS1, SOCS3, TP53, TP63, TP73

Column: 41598_2020_62258_MOESM3_ESM.xlsx-PANTHER_Pathway-Unnamed_5
Caption: With Génie, we obtained 87**2**  upplementary Dataset 2
Genes (10): CCR1, CCR2, CCR3, CCR5, CCR6, CCR7, CX3CR1, CXCR1, CXCR2, CXCR4

Column: 41598_2020_62258_MOESM3_ESM.xlsx-PANTHER_Pathway-Unnamed_6
Caption: With Génie, we obtained 87**2**  upplementary Dataset 2
Genes (10): CCL11, CCL18, CCL2, CCL20, CCL21, CCL22, CCL5, CCL8, CXCL10, CXCL8

Column: 41598_2020_62258_MOESM2_ESM.xlsx-Génie_protein-coding_genes-Symbol
Caption: With Génie, we obtained 872 statistically significant protein-coding genes extracted from **1**  upplementary Dataset 1
Genes (870): ABCB1, ABCC2, ABCG2, ABO, ACAD11, ACE, ACYP2, ADAM33, ADD1, ADH1A, ADH1B, ADH1C, ADH4, ADH5, ADH6, ADH7, ADIPOQ, ADIPOR1, ADRB2, ADRB3, AFF3, AFP, AGER, AGT, AGTR1, AHR, AKR1A1, AKR1C3, AKT1, ALCAM, ALDH1A1, ALDH1L1, ALDH2, ALOX12, ALOX5, ALOX5AP, ALX4, AMACR, ANGPT2, ANK3, ANKK1, ANXA1, ANXA2, APC, APEX1, APOA1, APOA2, APOA5, APOB, APOBEC3B, APOC3, APOE, AR, ARID1A, ARID5B, ARL11, ARMS2, ASIP, ATG16L1, ATM, AURKA, AURKB, AXIN2, AXL, AZGP1, B2M, BAALC, BAP1, BARD1, BAX, BCL2, BCL3, BCL6, BDNF, BHLHE40, BHMT, BIRC5, BLK, BMI1, BPI, BRAF, BRCA1, BRCA2, BRIP1, BSG, BTNL2, C1QC, C2, C3, C4BPB, C5, C6, C7, C8A, C9, CA9, CADM1, CAPN10, CARD8, CASP10, CASP3, CASP7, CASP8, CASP9, CASR, CAT, CAV1, CBR3, CBS, CCDC170, CCL1, CCL11, CCL18, CCL2, CCL20, CCL21, CCL22, CCL5, CCL8, CCN1, CCN2, CCNA2, CCNB1, CCND1, CCND2, CCNE1, CCNH, CCR1, CCR2, CCR3, CCR5, CCR6, CCR7, CD14, CD226, CD24, CD27, CD274, CD28, CD34, CD38, CD40, CD44, CD55, CD68, CD82, CD86, CDH1, CDH13, CDH17, CDH2, CDH3, CDK4, CDK6, CDKN1A, CDKN1B, CDKN2A, CDKN2B, CDKN2D, CDSN, CDX2, CEACAM1, CEACAM5, CEBPA, CEP55, CETP, CFB, CFH, CHEK2, CHFR, CHI3L1, CHRNA3, CHRNA5, CHRNA9, CLCA2, CLDN1, CLDN7, CLOCK, CLPTM1L, CLU, CNNM2, COL1A1, COMT, CR1, CRHR1, CRP, CRY1, CSF2, CSMD1, CST3, CTAG1B, CTLA4, CTNNB1, CTNNBIP1, CX3CR1, CXCL10, CXCL12, CXCL13, CXCL5, CXCL8, CXCR1, CXCR2, CXCR4, CYBA, CYP11A1, CYP17A1, CYP19A1, CYP1A1, CYP1A2, CYP1B1, CYP24A1, CYP26B1, CYP27B1, CYP2A13, CYP2A6, CYP2C19, CYP2C8, CYP2C9, CYP2D6, CYP2E1, CYP2J2, CYP2R1, CYP39A1, CYP3A4, CYP3A5, CYP46A1, CYP7A1, DAPK1, DCC, DDC, DEFA5, DEFB1, DEFB118, DEFB119, DEFB126, DEK, DGCR8, DHFR, DICER1, DISC1, DKK4, DLC1, DLG5, DLX2, DMBT1, DNMT1, DNMT3A, DNMT3B, DPYD, DRD1, DRD2, DRD4, DROSHA, DTNBP1, EDN1, EDNRA, EDNRB, EGF, EGFR, ELAC2, EMSY, ENAH, ENG, EPCAM, EPHX1, EPHX2, ERAP1, ERBB2, ERBB3, ERBB4, ERCC1, ERCC2, ERCC4, ERCC5, ERCC6, ERG, ERP29, ESPL1, ESR1, ESR2, EXO1, EZH2, EZR, F13A1, F2, F3, F5, F7, FABP4, FANCF, FANCG, FAS, FASLG, FCGR2A, FCGR3A, FCRL3, FEN1, FGB, FGF2, FGFR2, FGFR3, FGFR4, FHIT, FIGN, FKBP5, FLCN, FLT1, FOLR1, FOXA1, FOXE1, FOXF2, FOXJ2, FOXM1, FOXP1, FOXP3, FPGS, FRMD4A, FSCN1, FSHR, FTO, FUT2, GAS6, GAST, GATA3, GC, GCNT1, GDF15, GEMIN4, GGCT, GGH, GGT1, GH1, GJA4, GLI1, GLO1, GNAS, GNB3, GNMT, GOLPH3, GPC3, GPC5, GPR108, GPX1, GPX3, GPX4, GSTA1, GSTA2, GSTA4, GSTM1, GSTM2, GSTM3, GSTO1, GSTO2, GSTP1, GSTT1, GSTT2, GSTZ1, GUCY2C, HABP2, HAVCR2, HDAC9, HES7, HFE, HIF1A, HJURP, HLA-A, HLA-B, HLA-C, HLA-DPB1, HLA-DQA1, HLA-DQB1, HLA-DRB1, HLA-E, HLA-G, HMGA2, HMGB1, HMMR, HMOX1, HNF1B, HOXB13, HP, HPGD, HRAS, HSD17B1, HSD17B2, HSD3B1, HSD3B2, HSPA1B, HSPA1L, HSPA5, HTR1A, HTR2A, HTRA1, ICAM1, ICAM5, ICOS, IFNAR2, IFNG, IFNGR1, IFNGR2, IFNK, IFNL3, IFNL4, IGF1, IGF1R, IGF2, IGF2BP3, IGF2R, IGFBP1, IGFBP2, IGFBP3, IGFBP5, IGH, IKZF1, IL10, IL10RA, IL10RB, IL11RA, IL12A, IL12B, IL12RB1, IL13, IL15, IL15RA, IL16, IL17A, IL17C, IL17F, IL17RB, IL18, IL18RAP, IL1A, IL1B, IL1R1, IL1R2, IL1RN, IL2, IL21, IL23R, IL27, IL2RA, IL2RB, IL33R, IL4, IL4R, IL5, IL6, IL6R, IL7R, INS, INSR, IRAG2, IRF4, IRF5, IRGM, IRS1, IRS2, ITGA2, ITGB3, JAK2, KALRN, KDR, KIF1B, KIF5A, KIR2DS2, KIR2DS5, KIT, KLF6, KLK13, KLK15, KLK2, KLK3, KLK4, KLK6, KLLN, KRAS, KRT18, KRT19, KRT81, L1CAM, LAMC2, LAPTM4B, LBP, LCN2, LCT, LDLR, LEKR1, LEP, LEPR, LGALS3, LGR5, LIG1, LIG3, LIG4, LIN28B, LIPC, LOX, LOXL1, LPL, LRIG1, LSP1, LST1, LTA, LTBP1, LTBP2, LTC4S, LY6G6D, LZTS1, MACC1, MAGEA3, MAL, MAP2K4, MAP3K1, MASP2, MBD2, MBD4, MBL2, MC1R, MCM2, MCM7, MDM2, MDM4, MECOM, MET, MGMT, MGST1, MICA, MIF, MKI67, MLH1, MME, MMP1, MMP11, MMP12, MMP13, MMP2, MMP3, MMP7, MMP8, MMP9, MPG, MPO, MS4A2, MSH2, MSH3, MSH6, MSI1, MSMB, MSR1, MT2A, MTA1, MTDH, MTHFD1, MTHFD2, MTHFR, MTOR, MTR, MTRR, MTUS1, MUC1, MUC16, MUC2, MUC4, MUC5AC, MUC6, MUC7, MUTYH, MX1, MYBL2, MYC, MYCL, MYCN, NAMPT, NAT1, NAT2, NBN, NCAM1, NCAN, NCF4, NCOA3, NDRG1, NEIL1, NES, NFKB1, NFKBIA, NFKBIE, NFKBIL1, NIPAL4, NKX2-1, NME1, NOD1, NOD2, NOS1, NOS2, NOS3, NOTCH1, NOTCH3, NOTCH4, NPAS2, NPPA, NPY, NQO1, NR4A2, NRAS, NRG1, NTRK2, NUCKS1, NUDT1, NUDT6, OGG1, OLR1, P2RX7, PADI4, PAK1, PARP1, PCDH10, PCGF2, PCNA, PDCD1, PDCD4, PDGFB, PDGFRA, PDPN, PEBP1, PECAM1, PGA3, PGC, PGR, PIK3CA, PIN1, PINX1, PITX2, PIWIL1, PLA2G2A, PLA2G7, PLA2R1, PLAU, PLAUR, PLCE1, PLK1, PMS2, PNPLA3, POLB, POLD1, POLQ, POLR1G, PON1, PON2, POU5F1, PPARG, PPP1R13L, PRDX1, PRKAG3, PRKDC, PRL, PRLR, PROM1, PSCA, PSMB8, PTCH1, PTEN, PTGS1, PTGS2, PTPN13, PTPN2, PTPN22, PTPRD, PTTG1, PTX3, RAD23B, RAD50, RAD51, RAD51B, RAD52, RAD54L, RARB, RASSF1, RB1, RECK, RET, RETN, RFC1, RGS2, RNASEL, RNF213, RPS6KB1, RRM1, RRM2, RTEL1, RUNX1, RUNX3, S100A4, S100A8, SCGB1A1, SCGB3A1, SCNN1A, SDC1, SDHC, SEC14L2, SECTM1, SELE, SELENOF, SELENOP, SELENOS, SELP, SERPINA1, SERPINB2, SERPINB3, SERPINB5, SERPINE1, SFRP1, SFRP2, SFTPB, SFTPD, SHBG, SHMT1, SIPA1, SKP2, SLC10A2, SLC11A1, SLC19A1, SLC22A3, SLC22A4, SLC22A5, SLC23A1, SLC23A2, SLC2A1, SLC2A11, SLC30A8, SLC52A3, SLC6A3, SLC6A4, SLIT3, SMAD4, SMAD7, SMUG1, SNAI1, SNAI2, SOCS1, SOCS3, SOD2, SOD3, SOX17, SOX2, SOX9, SPARC, SPINK1, SPP1, SPPL2C, SRD5A1, SRD5A2, STAT3, STAT4, STAT5A, STAT6, STH, STK11, STMN1, SULT1A1, SULT1A2, SUMO4, TACSTD2, TAGAP, TAP1, TAP2, TBX21, TBXT, TCF7, TCF7L2, TCN2, TEP1, TERT, TFF1, TFF3, TFPI, TFPI2, TFRC, TGFA, TGFB1, TGFB3, TGFBR1, TGFBR2, THBD, THBS1, TIMP1, TIMP2, TIMP3, TIMP4, TIRAP, TLR1, TLR10, TLR2, TLR3, TLR4, TLR6, TLR7, TLR8, TLR9, TMC8, TMCO6, TMPRSS11A, TMPRSS2, TNC, TNF, TNFAIP2, TNFAIP3, TNFAIP8, TNFRSF10A, TNFRSF10D, TNFRSF11B, TNFRSF18, TNFRSF1A, TNFRSF1B, TNFRSF6B, TNFSF15, TNFSF4, TNKS, TOP2A, TOX3, TP53, TP53I3, TP63, TP73, TPH2, TPO, TPX2, TRAF1, TRIM29, TSBP1, TWIST1, TWIST2, TXNRD2, TYMS, UCP2, UGT1A1, UGT1A7, VCAM1, VDR, VEGFA, VEGFC, VHL, VIM, VKORC1, VTCN1, WFDC2, WHR1, WIF1, WRAP53, WRN, WT1, WWOX, XAF1, XIAP, XPA, XPC, XPO5, XRCC1, XRCC2, XRCC3, XRCC4, XRCC5, XRCC6, YAP1, YBX1, ZAP70, ZEB2, ZFHX3, ZNF350, ZNF804A, ZP1
